Paper: PMC10594536
Source: Rummagene, which extracts columns of genes from supplementary tables. Genes are given as human symbols even where the study used another organism, and not in the table's order.

Column: IJNS-09-00059.nxml--Unnamed_6
Caption: The detected diseases and their respective number of patients are shown in **Table 1**  Inborn errors of intermediary metabolism detected, number of patients, and their classification according to the detection mode (screened, unscreened, and referred)GenePAHMUT, MMAA, MMAB, MMACHC, MMADHC, MTRR, LMBRD1, MTR, ABCD4, MCEE, SUCLG1, SUCLA2, ACSF3BCKDHB, BCKDHA, DBTGALTPCCB, PCCAMCCC1IVDCBSSLC22A5, CPT1, SLC22A5, SLC25A20, SLC25A20, CPT2, ACADVL, ACADM, ACADS, ACAD9, ECHS1, HADHA, HADHB, HADHSC, NADK2, MECR, ETFA, ETFB, ETFDHASS1FAHARG1PTS, QDPR, PCBD1GCDHHMGCLBTDHLCSACAT1ASLMAT1AHSD17B10AUHETHE1AMT, GLDC, GCSHOATOXCT1HPDSLC25A1UnknownCTNSOTCG6PC, AGL, GBE1, PYGM, PHKA2PDX1, SURF1, BCS1LLPLASPAHGDGKSLC5A1SLC6A19MTHFR
Genes (5): HPD, OXCT1, SLC6A19, MTHFR, MCCC1
